Paper: PMC6549217
Source: Rummagene, which extracts columns of genes from supplementary tables. Genes are given as human symbols even where the study used another organism, and not in the table's order.

Column: fcell-07-00087.nxml--Antibody
Caption: Image Studio software (LI-COR Biosciences). Primary antibodies for quantitative Western blotting are listed on **Table 2**  Antibodies for Western blot or immunostainingSOX2NEUROD1CDKN1BTUBB3ACTB
Genes (5): ACTB, CDKN1B, NEUROD1, SOX2, TUBB3
